Paper: PMC4438472
Source: Rummagene, which extracts columns of genes from supplementary tables. Genes are given as human symbols even where the study used another organism, and not in the table's order.

Column: 12863_2015_209_MOESM3_ESM.txt--wikigene_name
Genes (62): ABCA12, ACCSL, ADAMTS16, ADARB2, ADGRA3, ADGRB1, AGPAT3, ATOH8, BPIFB3, CBS, CCDC149, COX14, CPNE1, CPSF1, CSNK2A1, CSTB, CUX1, DGAT1, DTHD1, ELK3, EML5, GALNT9, GSDMD, GTF2I, HSF2BP, ITGA6, KCNIP4, KLKB1, MADD, MBNL1, MEGF11, MROH1, MTCH2, MTMR7, NINJ2, PCDH7, PDXK, PPARGC1A, PPP1R12C, PPP1R16B, PTPRJ, PXMP4, PYCR3, RALGAPB, RELL1, RHOH, SACK1D, SEL1L3, SLC34A2, SLC37A1, SMARCAL1, SNCA, SORCS2, SRC, SULT4A1, TCF7L1, TSNARE1, TULP3, WDR70, WIPF2, ZC3H3, ZNF574

Column: 12863_2015_209_MOESM2_ESM.txt--wikigene_name
Genes (78): ADAMTS3, ADCY2, ALDH4A1, ANXA6, ARHGAP39, ASIC2, CAPZB, CARMIL1, CEP85, CLIC4, COL22A1, COPS7B, CPS1, CPSF1, DDN, DGAT1, DNAJC13, DOC2B, EPB41L2, EXTL1, FASTKD3, FBN1, FGR, FRMPD2, FUCA1, GRINA, HCLS1, IGSF21, ILDR1, KALRN, KMT2D, LDLRAP1, LMBR1L, MACROD1, MAN1C1, MECR, MORN5, NECAP2, NFYC, OTUD3, PADI2, PAX7, PDE6D, PDIK1L, PHACTR4, PIGN, PIGV, PMM1, PREX2, PRKAG1, PTPRK, PTPRU, PUM1, RHEBL1, RIPK4, RUNX3, SELENON, SESN2, SLC30A2, SMPDL3B, SNX24, SOX5, SRRM1, SYF2, TBC1D22A, TBCK, TMEM50A, TNFAIP8, TOPORS, TP53BP2, TRIM63, UBR4, WNT1, XKR8, XYLT1, ZFTRAF1, ZNF416, ZNF683
